Paper: PMC9075720 (part 1 of 2)
Gene lists read by software from the paper's tables and supplementary files (Rummagene). Names were converted to human gene symbols, whatever the organism studied; row order is not kept.

Column: 432_2022_4020_MOESM6_ESM.xlsx-Lig_Rec_list-Table_S11_Receptor-TF_Genes_List
Caption: Supplementary file6 (XLSX 570 KB)
Genes (1171): CD53 OR6C75 GABRD OR3A1 GRIN2D KCND2 PTPRB OR2M2 CRTAM PLD1 BRS3 FFAR1 SDC4 CD93 MYLK2 MYLK TGFBR1 OR52L1 OR6X1 NRP2 PDE1C NPR1 ENPP1 CDON HLA-DRB3 AMHR2 CHRNA6 OR4C46 FLT1 HLA-DRA CNTN1 OR52K2 CXCR4 KEL SIRPG CLEC4E ADRB3 OR10V1 GRM3 TNFRSF21 CSF2RB TAS2R3 GPR150 TAS1R3 ECSCR NRXN2 CNTNAP1 TRAF3 OR4M1 ITGA8 OR4S2 CHRM4 TNFRSF10A OR1F1 ATP1B1 KDR KIR3DL1 LY6G6C CD14 TACSTD2 TNFRSF1A OR10G8 MC3R F11R CACNG3 LILRA2 CMTM6 VANGL1 ADGRB2 EPHB1 KIR2DL3 JAG2 LAT CNTN3 TNFRSF13C TAAR5 OR4D6 LRRC4C UTS2R GP9 CD300C GAS1 LRP11 KIT VTCN1 CLEC4F OR1L1 SELE PLPP6 OR5H15 ENG KCNJ4 ALPP KCND1 OR4K5 CD80 CSF2RA HLA-DPA1 LRP6 HLA-DQB1 CAV1 SELL LTB4R SYNDIG1 HTR1F NTRK2 CDH2 ST14 MMD OR2T29 KIDINS220 CNR2 ADGRL2 IFI27L2 TACR1 RHAG OR52H1 HJV ITGB8 VANGL2 HFE KCNQ1 HLA-DQA1 OR1I1 OR4N2 QRFPR SELP MRC2 TRABD2B CMTM8 GPR27 HLA-DRB1 CCR5 NPBWR1 CDH6 HLA-DQA2 GPR37L1 DDR1 CD74 CD28 ERBB4 CD5 OR5W2 OR5V1 TAS2R40 TAS2R31 TRPV6 CLEC10A RXFP4 MST1R CDH19 P2RX7 MUC5AC GPR12 OR5B3 C1QBP TNFRSF8 ACVR1B OR56A1 OGFR CD19 PLAUR ACKR3 NRN1L OR10H4 HTR4 FSHR NCR3 CD109 SLC44A5 ASTL OR10Q1 NPFFR1 KCNJ10 LILRB2 KISS1R EBAG9 OLR1 OR11L1 GPR153 SLC17A7 GRM5 ERBB2 IL7R CHRNB3 OR6K3 SLITRK5 PLD2 KCNA3 OR4P4 KREMEN2 FZD9 DRD2 F2RL2 ITGB7 DNER CCR7 ITGA9 TRHR IL17RB MCHR1 HTR2C GPR183 CCR8 ACKR2 HTR1A ATP6AP2 OR51L1 TAS2R16 MS4A2 TNFRSF9 IFNGR2 CLDN4 PGLYRP1 OR4C15 GFRA4 KCNH8 NTRK1 FZD6 OR4D2 ACVR2B SCARB1 OR5A2 OR10H5 CD81 SLC18A2 GPR4 NMBR FZD10 UNC5D CD82 EPHA7 HLA-E NOTCH3 TMEM52B OR52E2 ITGAL BCAM CALCR ITGB6 OR5H14 PTGIR TNFRSF12A VCAM1 NRXN1 GIPR RACK1 NPY IFNGR1 NPFFR2 IL20RB PTPRG MTNR1A OR5M3 MPL HCAR1 P2RY11 OR2M4 FZD7 STRA6 CRLF2 OR4C11 TNFRSF19 CLEC2B NT5E KL EPHB2 EDA2R ROBO1 SLC37A1 OR10J5 ADRB1 IL4R GPR151 PTPRD PTGDR2 RTN4R GPR174 ITGAX HCRTR1 GPR75 OR2A7 PDGFRA OR7G3 IGFLR1 HHIP DPP4 DCHS1 IL1R1 OR9Q1 PTGER4 SLC16A2 HTR2B OR6C3 OR2V2 CCKAR DCC ALK SLC16A4 OR4D11 OR8H1 NMUR1 NECTIN2 OR51E2 NECTIN3 MLNR OR2W3 KIR2DL4 IL21R OR6C74 CD46 SPRN NPY4R ASGR1 LAMP1 KLB OR9K2 OXTR CD63 OR4D9 JMJD6 P2RY13 DSG3 CR2 ADRA2A PLXNB3 TAAR6 FZD8 PTPRCAP OR7C1 NTRK3 MAS1L OR4K15 LSR OR2H1 SSTR2 SSTR3 PDE1B FLT3 PRLHR GPRC5A HTR2A OR2D3 TAAR8 FFAR3 TNFRSF18 KCTD8 OR5B2 NPSR1 LILRB1 CELSR2 OR2Z1 OPN1SW PLXNA1 BST1 PTPRS OPRD1 OR10S1 BDKRB2 CHRNA10 TNFRSF6B TGFBR2 ROR2 ALOX5 ITGA2 OR2A5 OPRM1 GFRA3 EPHA6 ATP1B3 EPHA4 EPHB6 OR4K13 OR1M1 DRD5 OR8D1 GPC5 OR1K1 IL2RA OPN1MW SCTR EDAR IL12B PANX1 CFTR OPRK1 CD151 AVPR1A MIP FFAR2 PTPRU IL31RA GCGR KCNJ8 GPR31 OR2B3 ACVR2A BMPR2 OR1J4 AXL GPR63 KLRC3 GPR3 MRGPRD HTR1E WNT4 ZP4 FCER1A MAGED1 ITGA11 SSTR4 VWC2 EPHA8 GALR3 VLDLR RRH FZD3 PDE1A OR11H2 ROBO3 PPAN-P2RY11 EPHA1 SSTR5 CD9 P2RY12 PLXNB1 SLC2A2 CACNG4 UNC5A ITGB4 ITGA7 EDNRB RXFP1 OR2AT4 FCGR1A CNTFR OR1E2 ADIPOQ HCAR3 ACKR4 DSG1 HRH3 RYK OR52J3 KCNH4 GPC1 ADRA2C ROBO2 OR2V1 RHO GRM7 EPHA3 AGTR2 PTGDR LPAR3 IZUMO1 TACR2 KCNQ5 ADGRB1 M6PR NPR3 COL17A1 OMG EPHA2 PROCR ASGR2 LRRC4 FOLR3 EBI3 TMEM222 SORL1 NRSN1 CHRM1 ADAM17 EPHB4 OR5C1 GPR15 C3AR1 SCN4A PTH2R RTP1 AVPR1B APP GFRAL BMPR1B CALCRL GRIA2 CACNA1C APLNR EDNRA PGRMC1 OPRL1 RXFP2 RTP4 KLRC2 ITGA5 P2RY1 OR8B3 GPR83 KIR3DL2 AOC3 NTSR1 RTP3 GUCY2C IL11RA GPR19 OR5M10 GHSR FAP HTR1B NRCAM TACR3 NPY1R LRP8 OR51B5 OR2C1 MCAM TRPC3 OR52A5 OR2A2 GPR6 ABCG8 C5AR2 EPHB3 HTR7 CD40LG GHRHR CD1A FZD5 TMPRSS6 ADCYAP1R1 ROBO4 TNFRSF25 GNRHR OR10G2 IL9R GRIN3B EFNA4 CRLF1 OR8B8 IL17RA MGRN1 TIE1 KLRD1 OR4B1 OR4N5 FLT4 HMMR LOXL4 OLFM2 IL17RE IL27RA GPR173 TRIL MARCO CD69 FGFR1 IL18RAP IL2RG RHBDL2 CACNG8 OR1Q1 TNFRSF1B TMEM67 TAS2R1 OR1E1 CXCR5 F2RL3 CACNG7 MOG ITGA1 NCSTN EFNA2 KCNA5 OR4S1 MRGPRX2 TAS1R2 IL10RA KLRK1 OXER1 OR4A15 NPTN CCKBR FPR1 CD163L1 OR52N4 KCNJ15 GPR39 NPTXR PVR PLXND1 CX3CR1 ITGA10 CATSPER1 S1PR4 NEO1 CD2 LIFR CSF1R GRPR SORT1 CXCR1 AQP1 OR56B1 OR10H1 OR7G1 TAS2R50 GPR37 SDC2 ANTXRL OR4F16 XCR1 TBXA2R CLEC5A TSPAN1 ATP1A3 FZD2 GALR1 OR4D1 SLC18A3 OR1G1 OR5L2 TNFRSF10B EFNB3 KLRC1 KLRG2 TSPAN12 GPR45 ADRB2 IL12RB2 LHCGR TMPRSS15 JAG1 DDR2 CXCR6 ICAM5 TEK IZUMO1R NRN1 PTPRM PLGRKT FCER2 CANX DYSF OR10A4 NFAM1 NRP1 OR4F6 LRP5 LGR5 RAMP2 PTPRF S1PR1 MET TNFRSF14 OR4F29 P2RY14 CSPG4 ADCY1 MAS1 OR6S1 IL5RA GABBR2 ACVR1C OR4K14 KCNQ3 SLC9C2 CD247 OR11H1 SORCS3 CHRNA9 GABRG1 DRD4 IL2RB AGER GPR26 OR6N2 TLR6 CD3G IGF2R S1PR3 CD7 ERBB3 CSF3R GPIHBP1 OR2Y1 HTR1D RAMP1 RIPK1 GPR20 OR2M3 CACHD1 GLP1R CRHR2 GPC2 NOTCH4 NRXN3 CDH7 SCN10A UNC5B CYSLTR1 GPR171 CD47 SLC40A1 KLRG1 TNFRSF13B CD4 OR10T2 PROKR2 OR5AS1 GP1BA FPR3 OR6T1 RDH8 SCN8A CCR4 LYPD4 NOTCH1 OR8K5 LTBR OR4F3 SLC45A3 OR8H3 GABRQ OR2W1 EGFR OR9A4 CLDN2 APLP2 OR10G9 BAMBI PTCH2 KIR2DL1 NPBWR2 LRP1 PHEX CSF1 OR6B3 OR4D5 TSPAN33 OR10A2 PGAP6 SCARF1 TNFRSF11B SLC1A5 PLA2R1 OR8J1 OR5A1 PKD1L3 TRAF2 IL18R1 NGFR ITGB3 CNTNAP2 GPR33 OR51A7 LILRA4 ADRA1D IFNAR1 MUSK KCNN4 TMED1 IFNLR1 OR2J3 RET OR13C4 CHRNB2 NPR2 ALPI TRPC5 ITGAE TAAR2 PECAM1 IL10RB GPR179 ADORA2B TNFRSF10C CCR2 GRIN3A PTPRZ1 ORAI2 MRAP2 IL15RA CD79A TNFSF11 OR51M1 IL1RAP OR7C2 MMP24 TREML2 GP1BB OR1J2 ADRA2B BEX3 INSRR GALR2 NOTCH2 CHRNA4 ITGA6 HLA-DOB ADORA1 CCR1 OR2T2 HLA-F HBEGF PAQR7 OR10A3 FGFR2 OCLN DLL4 FGFR3 TNFRSF10D OR2T4 AMFR OR10K1 LINGO1 ADRA1B GPR139 GPR22 FZD4 ITLN1 TNFRSF4 OR13J1 IL12RB1 CCR3 CMKLR1 CDH5 FAS IL1R2 SCN3B LPAR1 OR51V1 GPR119 UNC5C GPR32 ART1 DLL1 NECTIN4 GPR65 KIR3DL3 IL17RC HRH4 IL13RA2 GFRA2 OR14A16 OR2F2 OR4D10 CLDN3 VIPR1 OR10H2 TLR7 GRIK5 SSC4D CCR10 SCN5A LGR4 HTR3E LRP4 ACKR5 HTR5A BMPR1A GFRA1 TAS2R60 PRLR CD1B TAS2R7 GPR62 SUCNR1 OR10A5 OR2J2 PTGER1 OR6C6 ENPP3 ATRN GPR152 ADIPOR1 CD58 TSPAN8 OR51D1 TAAR1 RPSA ADGRL1 VSTM2B KREMEN1 MAG OR7G2 CRHR1 GPC4 CRCP ADCY9 CD180 TAS2R46 IL22RA2 DCBLD2 OR6F1 OR11H4 OR52K1 OR10A7 MCHR2 IFITM1 OR8U1 TNFRSF11A AGTR1 LYVE1 CD177 OR4Q3 SPACA4 NMUR2 LAG3 LDLR TLR1 RTN4RL1 OPN1MW2 PDGFRB TECTB HCAR2 OR5D18 ASIC3 IL13RA1 OR1A1 OR1L8 OR2D2 PAQR8 FGFR4 P2RX3 PTCH1 GUCY2F TREM2 FZD1 ITGAM OR13C3 LYPD2 ADGRE2 OR4X1 TAS2R13 CXCR3 ADCY8 IGF1R LEPR ADIPOR2 F2RL1 IFNAR2 RAMP3 LMBR1L AQP6 OR5P2 RTN4RL2 CD40 PIGR ITGB5 MRGPRG OR6A2 GLP2R ERG28 LGR6 GPR25 AGR2 OR13H1 DPEP3 GPR52 MC1R MRGPRX1 TSPAN5 TLR4 CCRL2 NECTIN1 OPN3 ERAP1 CD72 CHRM3 HS6ST3 C5AR1 CMKLR2 MC4R OR11H12 KCNH3 ITGB1 GPRC5D CD226 CD3D VN1R4 GPR84 RXFP3 OR14J1 CD27 MRGPRF CACNG5 CXCR2 MRGPRX4 CNGA2 ABCA1 APCDD1 ADGRG7 OR8D4 HLA-DQB2 OR2K2 PTCHD4 CLEC4M PLXNA4 ROR1 GP6 OR4C6 GUCY2D PTPRA F2R PTH1R SMO CD48 SDC3 IFNL1 DISP1 TAAR9 TYROBP HRH2 COL13A1 OR5M11 FGFRL1 THBD CD44 MC2R HCRTR2 EFNB1 DRD1 CD1D ITGAD TAS2R38 OR4K2 CNR1 MRC1 MFRP VIPR2 ITGAV AVPR2 OR10K2 PTGER2 ADGRG1 TGFBR3 P2RY4 TRADD IGSF6 OR13C8 AQP5 INSR PDCD1LG2 OR8H2 SLC5A11 GPR82 TFR2 IL22RA1 HRH1 OSMR OR7A5 PROKR1 P2RX1 OR52N1 CR1 GYPE HTR3B OR12D3 TFRC RAET1G HAVCR2 OR5J2 ICAM1 ADCY7 CDH10 GPR142 EPHA5 MC5R BDKRB1 LPAR2 S1PR5 TNFRSF17 DLL3 BOC F3 GRIN2C OR2B11 PLXNA2 OR4K1 PLXNA3 LPAR4 OR7E24 OXGR1 TLR2 DLK2 NPY5R NPY2R TLR9 CD55 MTNR1B IL6 IL3RA PLSCR4 PLXNC1 OR2B6 ACVR1 AMOT OR5I1 GPR162 SIRPB1 IL20RA TYRO3 FPR2 OR52W1 OR52E4 HTR6 OR2AE1 SHISA9 NTSR2 IL1RAPL1 GABRR3 CELSR1 CD5L IL6ST LY96 KLRB1 ITGB2 FXYD6 HHIPL1 OR51B4 IL6R TSHR SCARF2 OR1C1 GRM1 GPR88 ACVRL1 HLA-DOA CYSLTR2 CD86 GJB2 SEMA3G ESAM ADGRL4 SSTR1 GRIN2B RAET1L IL36R GPR135 OR6B1 SIRPA ITGA2B OR9A2 CDH1 CCR9 VPREB1 CD36 GPR149 OR56A5 OR1D2 ZNRF3 IL23R MERTK HTR3C OR14I1 GPR87 OR10G6 CACNG2 OR5M1 ITGA4 GHR EPOR TLR5 OGFRL1 GRM4 SDC1 OR56A4 PLXNB2 ITGA3 LRP2

Column: 432_2022_4020_MOESM6_ESM.xlsx-Lig_Rec_list-Unnamed_1
Caption: Supplementary file6 (XLSX 570 KB)
Genes (1110): COPS5 CLOCK ZFP28 BCL3 EGF ATOH7 MAFK COP1 ZBTB2 PER1 HIPK2 STAT5B CEBPB NR1H2 BRCA2 MYC FOXD4L4 NFATC3 CRABP2 TBX2 ZNF157 HOXD13 FOXB1 SP1 TBX10 HOXC5 ASCL2 ESRRB ZNF140 ZNF837 SIX4 NPAS3 PREB ZNF165 PHF8 LYL1 GABPB2 USF2 NR3C2 SATB2 SMARCB1 NKX1-1 DDB1 NKX2-3 HOXD10 SOX15 TEAD1 ZBTB41 XBP1 ZNF536 TCFL5 HMX2 NFIC SMAD2 RB1CC1 FOXI2 KAT2B DPRX POU5F1 BRD7 PARP1 SEBOX ZNF256 FUS NELFCD ZSCAN31 BACH2 AIP E2F3 ZNF281 EGR2 RORA EED DDIT3 SUGP1 FIZ1 FOXD4 THRB DACH1 TP73 RELB SCRT1 ZNF579 HMGN1 NFYA ILF2 JUNB REL HES6 NFYC NEUROD6 ECD FOXO3 HHEX NR1H3 TCF23 ZNF587B EBF1 ZNF80 AHR SOX2 POU1F1 MYOG DAXX E2F2 BATF3 FOSL1 TCF24 ZNF454 STAT6 ETV6 PAX6 HES4 SMAD1 ZFP2 BTF3 SPIB ZSCAN16 ZNF616 ZNF549 CBFA2T3 LBX1 ABL1 NFE2L1 FOXD1 ZBTB3 ZNF311 E2F8 HES1 TEF IKBKB EHMT2 ANKRD1 ZXDA TFCP2 KLF1 ZNF688 ZNF425 ID4 LEUTX KAT6A HOXC6 TSC22D4 GBX1 PRDM4 CREM NKX2-8 ZNF143 ZNF777 BHLHA15 NR2E3 APEX1 SIX6 PAX4 ZBTB22 ZNF524 NRIP1 ZFP36L2 HES5 MAF SIRT3 NF1 DMAP1 ZNF202 SIX2 PHB2 CDC5L POU4F1 NCOA1 ZNF517 IRF8 POU2AF1 NEUROG1 UNCX HNRNPD ID1 FOXP3 HLF MEN1 TRPS1 FOXH1 CITED2 SOX1 PAWR IRF2 RUNX1T1 KLF4 TPRX1 TSC22D3 PAX2 PURA PHF10 DNMT1 MAFF MAL ATOH1 EPAS1 HOXC13 TFAP4 ESRRA KLF15 LHX3 CRX KLF16 NR0B2 CREB1 SP7 NRF1 EHF BARD1 SSB E2F1 ERCC2 NR4A1 ATF4 ZNF284 GABPB1 ZNF26 HMX1 BRCA1 ZBTB5 ZKSCAN4 GBX2 FOXA2 CREB3L2 SIX3 PITX1 ARID1A HNF4G MCM2 IRF5 PRDM12 CHD4 MEIS2 PAX1 SNAI3 SOX3 NFKBIB RARB DRGX HOXA2 HEYL UPF1 HDAC7 KLF7 RFXAP DNMT3A EN1 ZBTB16 IRF1 CTCFL BCL6 SKI ZNF790 NEUROG3 FEV DLX4 ZBTB14 TRIB3 CIC MECP2 PROX1 SMAD7 OTP HOXC9 FHL2 POLR1H EOMES HTATIP2 HDAC11 BACH1 ELL STAT4 TFAP2A DDB2 GCM2 LMO4 ZNF274 MEF2A ZNF750 EGR4 NRL ZNF471 RCOR2 SEC14L2 STAT5A KLF8 MTA1 RXRG SP4 GCM1 TFPT MLLT3 HES7 TSHZ3 LEF1 FOXO1 MSC FOXQ1 BMAL1 SPIC RFXANK ZNF404 CEBPE FOXO6 TBX20 FOXD2 FOXF1 TRIM28 CNBP TNFAIP3 ZBTB8B FOXO4 RREB1 TRIP6 DUXA FOXM1 FOXI1 RBL2 CEBPG BRPF1 IRF3 ZBED6 NFKB2 ZHX2 ZNF253 HEY2 ZNF260 SHOX IRF7 PDX1 FOXS1 SOX11 SPEN FOS GATA5 E2F7 ETV3L ZFHX3 FUBP3 SMG6 LDB1 NR2F2 CREB3 NFE2L3 KLF11 DLX5 ZNF439 ZNF224 SMURF2 DBP SCRT2 ETV3 VEZF1 HSF1 CIITA NFE2 NR2C2 ALX1 THAP12 BARHL2 UPF2 NFRKB MCM5 DUX4 FOXG1 ZNF22 HSF2 PHOX2B DMRTB1 ZEB2 MEF2C GTF3A PPARG SP100 PHOX2A ESRRG RXRB LHX1 PDCD11 ZNF681 NR3C1 NHLH2 ZBTB33 CEBPD SSX2 FOXJ3 HOXB5 STAT3 ZNF285 ZSCAN10 BHLHA9 SNAI1 TFAP2C CNOT7 MAZ ARNT KLF12 ZNF674 HOXD8 MAFG ATF2 ING1 HDAC10 RHOXF2 OLIG3 PKNOX1 DLX3 VSX2 ZNF580 ZNF267 ESX1 HMG20B ZNF654 DMRTC1 TBP ZBTB17 POLR1A ASCL4 HAND2 SOX10 FLI1 ZNF716 ATM ZNF8 HIVEP2 ARGFX RFX2 KLF10 VAX2 KLF9 ZIC1 ING2 NCOA6 TGIF1 SOX5 IFI16 RUVBL1 CTCF ZSCAN5B BDP1 ZNF391 FOXD4L3 HDAC1 NKX2-1 JARID2 EBF3 KLF6 RNF14 SATB1 JUN NELFB RLF ASCL3 MITF ASH1L ZNF2 ZNF367 SP5 NKX6-2 ZNF705G SOX7 EN2 POU4F2 IRF6 TTF2 ZBTB26 IRX1 HOXB7 ZNF850 ADNP2 TSC22D1 NFYB SREBF1 FOXD4L1 MEIS1 NOTO RFX1 BATF ZNF572 VHL SOX6 ZNF234 FOXL1 PRDM1 ZNF699 AATF IRF9 BSX MEOX2 AIRE YEATS4 NANOG PRDM14 HIRA USF1 ATRX ZNF77 CNOT8 MTA3 ZSCAN22 ZNF212 TCF15 SF1 POU3F3 HDAC3 WDR5 HIF3A NR4A2 BHLHE40 ZNF99 NFATC2 ELF3 ZNF70 TLX1 HOXD4 TAL1 EZH2 EIF2AK2 AHRR KCNIP3 HMGB2 ZNF831 SERTAD1 SP3 TBX5 POU5F1B BIN1 TEAD4 PIAS1 HES3 VDR ATF1 THAP1 NR5A2 RBBP7 LCOR MDM2 HOXB13 XRCC5 ETV5 PLAG1 KHDRBS1 LHX2 CDCA7L ETV7 NPAS2 KLF2 TBL1X SP6 CREB5 LHX4 DEAF1 CTBP1 SUZ12 ZNF398 FOXE3 PA2G4 FIGLA RORC ERF PAX3 TBC1D22A DR1 NR1D1 TRERF1 SMARCA4 HIC1 NFIX PAX8 SUPT3H CSRNP2 EGR3 BMI1 HELT GFI1 PBX1 DBX1 RUNX3 HOXC8 CPEB1 FOXC2 DMRTA1 ATF6 ARX YBX1 ZNF324B NFIL3 TCF21 ZFTA RXRA MYBL2 HDAC9 GATA1 HINFP TFCP2L1 PCBD1 GSC DMRT3 RAD51 SETBP1 UBP1 FOXP1 GLI2 ILF3 SRCAP ZEB1 NANOGP8 INSM2 OLIG2 FOXA1 ZNF625 BARX2 HNF1B ETS1 RFX5 INSM1 TFEB ZIC3 PPARGC1A SMARCA1 NFAT5 HDGF TBX21 PIAS3 ONECUT2 PTTG1 NKX2-6 SREBF2 HR GATA3 KDM2A MXD4 TFAP2B GATA2 FOXN1 ZNF583 ZBED3 ARID1B ATF5 YBX3 MED23 FERD3L ATF6B TAL2 NFATC1 SIRT2 EVX1 SRSF1 NFX1 ZNF175 NOTCH3 TOB1 ZNF558 SCAND1 HOXA9 SCX ZBTB11 SKIL ZIM2 RBPJ KLF17 SOX18 EAF1 CTNNB1 SMAD9 HOXB1 BMAL2 SIN3A ZXDB TWIST1 CHD8 NCOR1 SP2 HOXA11 ZBED4 GLI4 OSR1 GFI1B GATA6 HOXD3 ZNF679 ZNF652 LRRFIP1 CEBPA MSX1 RUNX1 SNAI2 FOXJ1 GTF2I ZNF225 ASXL1 ZNF622 ZNF492 ZBTB34 HEY1 MYOD1 ZNF148 HES2 MSX2 ZNF469 THAP11 ETV4 NONO ELF2 ZNF560 ZNF697 NKX6-1 TCF12 NME2 KLF14 ELF4 MLLT10 HDAC5 SOX4 MSGN1 NKX2-5 ZNF160 ZNF14 PLAGL2 HOXA6 LMX1B FOXE1 MTF1 GATAD1 HOXC4 POU3F1 FOXC1 KLF13 ZBED2 TADA2A FOXD3 ARID3A IKZF1 PITX3 MESP1 ZNF860 HBP1 ZNF556 ZNF350 HNF4A FOXK2 HMGA2 NR4A3 CRTC1 ZNF24 TFDP1 GLIS2 MTA2 PIAS4 NCOA2 PRDM2 TCF7L1 PCGF2 HOXA10 OVOL3 MLX E2F6 CDX2 NR2F1 RBL1 ETV1 RBCK1 SMAD4 ZNF676 HEXIM1 TCF7L2 DRAP1 SNIP1 NFKB1 EGR1 ZNF696 NR1H4 ELF1 ZNF76 ZNF217 HMGB1 MAML1 RELA HOXA7 PPARA ZNF518B SCD5 OTX2 TULP2 SIRT1 TRIM16 ZNF658 MYF5 CUX1 NFKBIA CDX1 OTX1 NFIA ZNF543 CDX4 NFIB WWP1 UTF1 MDM4 SPZ1 UHRF1 ZNF408 NFE2L2 TLX3 CBX8 ZGLP1 TAF1 STAT1 FOXI3 ZNF729 ZNF432 TCF3 THRA E4F1 GABPA SOX14 ZNF609 HOXC12 SIM2 NEUROD4 NEUROD2 ZNF749 FOXB2 BHLHE23 ZNF648 ZMYND11 LHX5 PTMA ONECUT1 FOXP2 NR2F6 PBX2 MAX BTG2 EAPP CBX7 ZNF879 TF TUB PLAGL1 ZNF727 MAFA ONECUT3 MBD2 ZNF296 ZNF335 TWIST2 TFAP2D SMAD5 BHLHE22 E2F4 RUNX2 GLI1 ZNF595 ZFP36L1 FOXL2 ZNF629 BTAF1 RB1 APC ZBTB12 SLA2 ZFP3 NR5A1 ZNF358 FOXN4 POU2F2 WT1 ELK4 HOXD9 ZNF354C POU2F3 IRX6 NEUROG2 ID2 HNRNPR HOXA5 RBMX ZNF846 ZNF737 ZNF280B ESR2 MED1 ID3 GRHL1 ETS2 NEUROD1 CBFB ZFP36 MBD4 MEF2D ZNF423 UBTF ZBTB24 MYF6 NKX3-1 KLF3 SOX21 LMO2 APBB1 MYOCD TAF4 YY2 TP53BP1 HAND1 ENO1 HLX SALL3 ZNF251 DENND4A MAFB NKX1-2 MZF1 ZFPM1 MEF2B ZNF853 MXD1 NR1I3 SMAD3 E2F5 HDAC2 PER2 ZNF660 TBPL1 TBX3 URI1 ZNF718 PROP1 MYCN ZBTB7A LIN28A HSFX2 LIMD1 DNMT3L GSC2 NR1I2 ING4 PITX2 ZFP82 HMGA1 NUPR1 CREB3L3 HSFX1 JUND FOXR2 ATF3 ZNF444 SP9 ZNF280A PPARD SNAPC4 SND1 REST NKX2-4 ASCL1 SOX17 EVX2 HOXB8 BPTF GLI3 SNW1 NCOA3 HOXD1 HAX1 POU3F4 NAB2 ZNF700 TCF19 SLC2A4RG SIX1 FOXD4L5 BHLHE41 ESR1 WWTR1 XPC TLE3 ELK1 HOPX GTF2A1 IRF4 STAT2 HSF4 TFDP3 CREB3L4 TAF5 TOP2B MED15 FOSL2 GTF2B RARG CREG1 HOXC11 MYB CREB3L1 PML DEK EP300 LMO3 ZIC2 MXI1 HOXC10 FOSB FOXF2 EWSR1 HOXA4 TRAF6 PIR LIN28B ELK3 KDM4B POU2F1 L3MBTL1 HLTF MESP2 ZNF383 HNF1A MRTFA GTF2F1 TRRAP TP63 DEDD ISL1 FOXA3 PGR JDP2 GSX1 SALL4 OSR2 NSD2 TP53 TRIM22 NKX2-2 XRCC6 MYBL1 ZNF316 TFAP2E MLXIPL HOXA1 ZNF410 CREBL2 GLIS3 PIAS2 TLE5 HOXB4 DBX2 GZF1 ZSCAN23 TIAL1 NHLH1 TCF7 ZNF784 FOXD4L6 PTF1A KAT5 HOXD12 SPDEF UBTFL1 YY1 ATF7 TBR1 MYBBP1A NPM1 ZIC5 CREBBP BCL11A HIF1A NCOR2 CTNNBIP1 RHOXF1 AR ZSCAN5A ZNF382 NCOA4 PAX5 TSG101 ZNF407 RBPJL ZBTB39 SPI1 EBF2 FOXJ2 RFX3 SRF NFKBIZ NKX3-2 HCFC1 BRIP1 NAB1 SFPQ TCF4 HDAC4 SHOX2 FUBP1 SSRP1 POU3F2 NR0B1 CEBPZ GLIS1 TOX KHSRP KLF5 GATA4 ZNF300 ERG DDX5 SOX9 ZNF488 TRIM25 RARA

Column: 432_2022_4020_MOESM4_ESM.xlsx-Lig_Rec_list-Table_S9_Ligand-Receptor_Pair_List
Caption: Supplementary file4 (XLSX 66 KB)
Genes (841): GAST NRG4 LGALS3BP ACTR2 NTN1 ARTN RLN3 IFNA17 REN CALCA IL22 SEMA3D TNFSF8 RSPO2 IL34 CXCL3 SHH CD200 COL4A4 WNT5B CD34 ALB YARS1 SYK RAET1E SEMA4D INHBE NCAN TSLP COL14A1 FBLN2 LAMA2 NDP ADIPOQ LGALS8 LAMC3 CALR FGF7 LPL LAMA3 HBEGF PDGFB FLT3LG EFNA5 BMP1 PROK1 MSTN BST1 FGF6 MMP12 IFNA13 FGF17 TNFSF15 GSTO1 SCT IFNA7 TNFSF10 PNOC SEMA6A IFNL2 WNT5A ICAM5 CCL16 CPAMD8 IL17A IGF2 CEACAM6 CSHL1 BGN ADM IL12B FGF14 COL1A1 FGF21 FGF3 HLA-B WNT4 IL36B GDF5 APOC4 CCL24 PLAT UBA52 F9 COL1A2 CCL5 WNT7A DKK1 ADCYAP1 NAMPT FGF2 SEMA3F RBP4 SERPINE2 CCL3L1 PMCH TGFB3 ECM1 SLIT2 PON2 GH1 PDGFA CCL28 IL17F AMELY ULBP2 LTA NID2 PKM DSPP CRH TLN1 DLL3 PRL S100A9 SFTPA2 FASLG TAC3 LAMC2 SEMA4C MTMR4 PAPLN CSF3 MELTF SERPING1 GH2 CRISP3 CCN1 HSP90AA1 BMP8B FGF4 SERPINA1 FYN ANGPT1 GDF7 ULBP1 EFNA4 IL10 COL11A1 LGALS1 ANOS1 CSH2 GHRL SEMA3B A2M GC VASP GAS6 PLTP NTN3 CCL3 PTPN6 WNT6 ANG TPH1 LHB GDF9 GHRH QDPR LRPAP1 INHBA BMP6 B2M BMP10 F7 LAMA5 SFTPA1 SPON2 VEGFD DUSP18 IFNA21 APOA4 LEFTY1 IZUMO1 ADAMTS3 CXCL5 LMAN1 MMP1 PIGF CXCL16 AMH MATN1 HLA-C AREG ANGPTL1 TF BMP7 CXCL13 ADAM2 EDN1 ADAM12 DSC3 LY86 LCN2 IL17C BCAN IL21 DCN CGB3 SPINT1 DLK2 CRISP2 LACRT LAMB2 F8 SHANK1 SPTAN1 CXCL10 SEMA3A SERPINA7 SEMA7A SYTL3 HPX NRTN MICA ICAM2 ADAM9 PTH2 HMGB1 LRIG2 CRP IL17B JAM3 PSPN DEFB1 RARRES2 ANGPT4 ALKAL1 COL6A1 EPO HSPA4 SHANK2 CCL25 AGRP EREG SST OSTN CD99 IL11 S100A10 DEFB103B IL20 COL4A6 C4B RBP3 INS PODXL APOC2 VIM FN1 TCTN1 MIF MMP9 CEACAM1 VEGFA TNFSF9 MUC2 CCL1 CD6 HEBP1 NTNG1 NXPH3 TNFSF18 PI3 CCK UTS2 BMP5 CCL17 PDAP1 IL36G NTS IHH CCL26 PDX1 TNC KISS1 PIP ULBP3 S100A4 NCAM1 NLGN3 FGF19 CD40LG LIPH IFNL1 GPC3 THBS2 PROS1 COMP C1QTNF5 EDIL3 TGM2 APP GUCA2A NID1 MYOC VWF WNT3A CLEC11A FCN2 UCN3 IL23A MST1 NTNG2 PTH PROC TG FGF18 DSCAM SCGB3A2 CP SEMA4G S100A1 PROK2 PENK COL5A3 CD274 SLPI RSPO3 LTB C5 DSC1 FAM3C SEMA6D GZMB AANAT PCSK1N DEFB106A VTN CCN6 IGFL2 IL7 HGF WIF1 FGA CXCL17 PPY VIP TSHB IL6 COLQ JAG2 ADAM23 WNT1 HSPA1A PTGS2 PODXL2 CKLF COL4A5 CNTN3 LUM AGRN CCL15 MUC7 NTF4 NPB LAMA1 LTBP1 GUCA2B CLEC2A GDF10 IGFL1 CEACAM5 IFNA5 DEFB4B IFNA14 FGF8 F10 POMC NPPC SFTPD PF4 NPTX1 EFNA3 CXCL8 CCL14 DKK2 MDK MEGF10 ZG16B ADAM28 SPINK1 MMP7 C1QB MEPE NTF3 C3 APOA2 MFAP5 KNG1 HSPG2 ADA GNAI2 DSC2 SCGB3A1 RGMA IL16 COL4A3 FGF9 BST2 SHBG PSEN1 OMG COL9A2 COL16A1 COL3A1 ITIH2 FGF23 COL8A2 SEMA3E RSPO4 IFNA6 BMP8A RELN FGL1 WNT8B CXCL2 HLA-A GPI CCL23 IL12A IL36A MADCAM1 CGN AMELX NCR3LG1 MFGE8 DEFB103A OXT IL33 RIMS1 XCL1 APOC1 QRFP COL4A1 CCL21 CLCF1 IL15 PYY HDC PRLH FGB GRN SLIT1 APOD TFF2 CSF1 DKK4 IFNA4 CLEC3A NPNT S100A8 CCL11 CRIPTO PSAP CUBN AGTRAP INHA CD86 JAG1 TNFSF13B TGFB1 VCAM1 EFEMP1 LAMB3 EGFL8 COL18A1 EFNB3 EBI3 IFNW1 IFNL3 CALML3 FGF1 OLFM2 NGF CCN2 IL31 IL1RN CALM3 EGF FGF11 S100A12 CNTN2 TIMP2 ITGB3BP RTN4 LYZ HAS2 WNT16 WNT9B PDYN SEMA3C GNAS APOA1 HP L1CAM IGF1 BMP15 PTHLH CXCL14 CALCB ARF1 GDF1 AGT SORBS1 ASIP SAA1 PPBP AVP CSH1 HHIPL2 ARPC5 DHH LTBP3 UTS2B PLG NXPH2 GIP GPHA2 CCL27 LEP SPTBN2 FGF10 TRH EDN3 PGF LAMA4 EFNA1 AFDN FGF5 IRAK4 CXCL11 OSM C1QA TNFSF12 BSG KITLG NLGN1 IL3 PCSK9 NUCB2 NTN4 CCL22 TAC4 ICAM1 CCL3L3 GAD1 LEFTY2 LAMC1 ADM2 ANGPTL2 ALKAL2 INSL3 PRG4 IFNA10 FBN1 FAT4 ADAM10 ARF6 APELA SEMA4B C4BPA C6orf15 LIN7C RSPO1 FGF20 GDF15 LCN1 TFPI BTC IFNA2 GRP FGF12 INHBC LAMB1 IL9 KLK3 DLL4 WNT8A MMP13 BMP4 CFC1 NPW BMP2 CD55 PDCD1LG2 PTDSS1 HLA-G HCRT ALOX5AP SLIT3 HSP90B1 LPA CD70 MLN APOB CCL13 CCL20 TIMP3 PTPN11 F2 INHBB OBP2A SEMA4A IFNA16 GDF11 CNTN4 TNFSF11 COL2A1 BDNF COL8A1 IL25 TNFSF4 WNT3 IL24 FGF13 TAC1 SLURP1 THPO CXCL6 C1QTNF1 IL13 FGF16 ARF4 PIGA CCL7 GDF2 COL6A2 COL6A3 DMP1 CCL19 HLA-E CCL18 MIA IGFL3 VCAN CD160 CXCL9 SERPINE1 F13A1 ANGPTL3 NODAL EFNB1 IL1B NPPA SOST IFNE SPP1 LYPD3 LRP1B TIMP1 P4HB CFAP276 NLGN2 XCL2 CLEC2D THBS1 RETN NMU CNTF EDN2 APOE CALM1 GREM1 CXCL1 TGS1 CD5L ICOSLG FADD IBSP UCN2 CGA CD58 RAET1G OLAH VEGFB CORT NRG1 ICAM3 IFNA8 MBL2 ANXA1 CFH C4A NRG3 COL9A1 DLL1 FST ANGPTL4 CCL2 IFNG APOC3 F12 RAET1L NRG2 CEL IL18 PRND PLA2G10 FIRRM CSF2 SEMA4F PTN IL1A IL27 CX3CL1 FGF22 ZP3 COL7A1 SFRP1 CCL8 ST6GAL1 SOSTDC1 F11 NXPH1 RLN1 VCL CELA3B IL5 NPFF IGFBP4 EDA GSTP1 MFNG EPGN TGFB2 RLN2 ANGPT2 CALM2 IL19 GSTM2 CHAD WNT7B DKK3 LTF CEACAM16 RGMB GALP WNT2B FGG ORM1 DLK1 PDGFC GDNF CLEC2B PTMA EFNA2 TCN2 KRTAP4-12 SPX ICAM4 IFNB1 LIPC GNRH2 FABP5 VEGFC NPPB LRIG1 CTF1 AZGP1 CCL4 CTHRC1 IL26 NPS NPY SCGB1A1 TNF NPTX2 TFF1 APLN BTLA SEMA5A FARP2 CD24 ADAM17 BMP3 WNT11 TNFSF14 GAL IL2 WNT2 PDGFD RPH3A TNFSF13 ADAM15 COL9A3 CGB5 S100B CER1 MMP2 GCG RIMS2 PRSS23 CD14 AHSG FSHB SERPINC1 CD59 RNASE2 ACE EFEMP2 LGALS9 FBLN1 ACE2 HRG HSPA8 PLAU GNB3 INSL5 IL38 IL4 EFNB2 DRAXIN NMB RPS19 COL5A2 GDF6 NMS CXCL12 HRAS MFAP2 CGB8 CAMP LIF IFNA1 SFRP2 DEFB4A SEMA3G NPVF GNRH1 CDH1 SELPLG COL5A1 CCN3 COL4A2 IAPP LY6G5C TGFA MICB IL37 UCN
